Gene lists read by software from the paper's tables and supplementary files (Rummagene). Names were converted to human gene symbols, whatever the organism studied; row order is not kept.

Genes (6): ANTXR1, AKT1, ATG16L1, APOB, ABCC8, ABCA1
Column: elife-74970.nxml--Genes

Genes (200): IGF1R, APOC2, IL10RA, ADAMTS3, CREBBP, CRISPLD1, PTF1A, LIPG, ZNF229, HNF1A, NRK, BRCA1, LIPC, SLC19A2, PIK3CA, HNF4A, CD36, IRS1, THBS3, APOC3, FKBP10, BMP6, KRAS, GRAMD2A, CRISPLD2, FIBIN, UBA7, HMGA2, WRN, GYG1, HS6ST1, ORC4, MAP2K4, SRSF2, APOA1, IL23R, JAK2, STC2, PAX4, CDH1, GIGYF1, PCNT, NPC1L1, CBFB, COL1A1, NR1H3, ANGPTL4, NPR3, GATA6, LRRC37A3, ERBB2, FGFR2, RNF186, ADAMTS10, LDLR, GCK, PDE3B, ANGPTL3, ANGPTL2, PTEN, NEUROD1, PIEZO1, PTPN22, PRDM1, SCUBE3, CEL, LCORL, PLOD2, NIPBL, SPSB3, RFX6, NCOR1, AKT1, IL10, RAD21, BLM, GLIS3, COL1A2, KLF11, SLC30A10, STAB1, FLNB, COL2A1, ARID1A, CDC6, EP300, SHOX, PLTP, SLC2A2, PAPPA, PDX1, BRCA2, SMAD4, DDR2, LOXL2, RECQL4, FGB, LPL, COL27A1, GHR, DTL, RUNX1, LPP, ACAN, IRGM, RIT1, PLIN1, ALB, FGFR3, IER3IP1, ADAMTSL4, ASGR1, PCSK9, WFS1, ZFP57, COMP, FOXA1, SCARB1, TET1, IGF2BP2, B4GALNT3, HTRA1, STK11, CPAP, APOE, ZFP36L1, GATA3, IHH, NPR2, MAP3K1, CDT1, APOA5, RB1, LCAT, PTPN11, CHEK2, GPS2, EIF2AK3, ANTXR1, SF3B1, NUP93, RAF1, ABCA1, HNF1B, NBN, ORC1, SLC26A2, SERPINH1, LTBP3, LRRC58, GFPT2, PPARG, CREB3L3, CLEC11A, PLA2G12A, CNPY2, IL10RB, LMNA, ABCC8, ORC6, PAPPA2, TP53, APOB, ADAMTS17, ZFAT, SLC27A3, TBX3, EVC2, SHBG, IGFALS, DNA2, PAM, RRBP1, SH2B3, PACC1, KCNJ11, CDKN1B, GLI3, FBN1, BLK, CTCF, ESR1, ATM, KMT2C, CETP, ADAMTS6, GATA4, ROR2, EVC, INS, CARD9, NEUROG3, NOD2, ABCG5, PALB2, SRCAP, ATG16L1, NF1, CNNM3, ATR
Column: elife-74970-fig3-data1.txt--Gene
Caption: Gene-level results for linked expression and traits

Genes (198): NEUROG3, ASGR1, PCSK9, EVC2, SLC27A3, SRCAP, ATG16L1, LDLR, CDT1, PLOD2, BLM, PTEN, ARID1A, STK11, NRK, PIK3CA, ADAMTSL4, KRAS, BRCA1, GLIS3, NOD2, PALB2, SLC2A2, CBFB, ZFAT, RIT1, DDR2, BRCA2, EP300, LCAT, FGB, COL1A1, RB1, PIEZO1, IRS1, TP53, SCARB1, SLC19A2, CDC6, FIBIN, CPAP, GYG1, RFX6, COMP, ALB, IGFALS, GIGYF1, ORC1, LPL, EIF2AK3, SMAD4, PDE3B, PPARG, CRISPLD2, HTRA1, CEL, CNPY2, MAP2K4, SRSF2, GPS2, STC2, GFPT2, IGF1R, IHH, IER3IP1, APOA5, RNF186, RRBP1, PDX1, HS6ST1, LIPC, THBS3, SERPINH1, ESR1, FLNB, ACAN, ZFP36L1, TET1, LRRC37A3, IL23R, INS, ATM, COL27A1, PLA2G12A, ADAMTS6, ABCG5, RUNX1, CTCF, PAX4, SHBG, ORC4, ERBB2, GRAMD2A, KCNJ11, CD36, ZFP57, PAPPA2, UBA7, RECQL4, COL2A1, NPR3, BMP6, PAM, CARD9, NPR2, SCUBE3, PLTP, LIPG, HNF1A, HNF4A, COL1A2, PRDM1, LRRC58, DTL, NR1H3, ADAMTS10, NPC1L1, APOB, MAP3K1, ATR, PTPN22, GATA3, SF3B1, GHR, EVC, ADAMTS17, ROR2, DNA2, NEUROD1, FOXA1, HMGA2, WRN, STAB1, LPP, SH2B3, PTF1A, KLF11, NUP93, PTPN11, PACC1, GLI3, IRGM, CREB3L3, APOA1, IL10, PCNT, NIPBL, SPSB3, B4GALNT3, SLC26A2, FKBP10, IL10RB, CREBBP, ANGPTL2, FGFR2, CRISPLD1, CHEK2, PLIN1, LCORL, GCK, APOC2, ADAMTS3, APOC3, TBX3, ORC6, NF1, CETP, ABCC8, ABCA1, CNNM3, RAD21, IL10RA, FGFR3, LOXL2, SLC30A10, ANGPTL3, WFS1, KMT2C, ANGPTL4, SHOX, RAF1, ANTXR1, JAK2, GATA6, CLEC11A, GATA4, APOE, IGF2BP2, PAPPA, LMNA, FBN1, AKT1, LTBP3, CDKN1B, BLK, NCOR1, CDH1, NBN
Column: elife-74970-fig3-data1.txt--ENSG
Caption: Gene-level results for linked expression and traits

Paper: PMC9842386
